Source: Rummagene, which extracts columns of genes from supplementary tables. Genes are given as human symbols even where the study used another organism, and not in the table's order.

Genes (10): SOD1, RCAN1, CYRIB, ETS2, TTC3, DYRK1A, MECP2, DSCAM, SIM2, PCP4
Column: IJPH-48-371.nxml--Genes_Sequences
Caption: our inquiry since we consider some specific genes for silencing of other single genes (**Table 1**)  List of expressed and silenced Genes on extra chromosome 21 in Down Syndrome patientsXISTL1MECP2 expression promoterMECP2 enhancerRNApol terminatorDSCR1RCAN1PCP4TTC3MNBSODETS2SIM2DYRK1DSCAMOther DSCR 2 genes3Genes within BCE1 and MX14

Paper: PMC6570805
